Paper: PMC10891057
Gene lists read by software from the paper's tables and supplementary files (Rummagene). Names were converted to human gene symbols, whatever the organism studied; row order is not kept.

Column: 41525_2024_401_MOESM1_ESM.pdf-8-Unnamed_5
Genes (11): CCNE1, CNFN, E2F2, ESPL1, KIF18B, KIF20A, KLF5, NEIL3, RUMY3, TMEM92, WDR62

Column: 41525_2024_401_MOESM6_ESM.xlsx-Supplementary_Table5-Unnamed_5
Genes (1015): AACS, ABCA5, ABCD4, ABHD2, ABHD3, ABL1, ACOT2, ACP3, ACTN4, ACYP1, ADAM22, ADARB2, ADCY1, ADGRG1, ADGRL1, ADGRV1, ADI1, ADRB1, AGPAT1, AGR3, AHI1, AKR7A2, ALCAM, ALDH1A1, ALDH1A3, ALG12, ALG2, ALG9, ALMS1, AMN1, AMOTL1, ANAPC7, ANKRD36, ANKS6, AOC1, AOPEP, AP3M2, APOD, APOO, APP, AQP3, AR, ARHGAP32, ARHGAP33, ARHGEF10, ARHGEF39, ARHGEF40, ARID1A, ARL15, ARL3, ARL6IP6, ASAP2, ASCL1, ATAT1, ATP13A3, ATP6AP2, ATP6V0A1, ATP6V0B, ATP8B1, ATP9A, ATXN3, AUTS2, AZGP1, B3GAT3, B3GNT5, B3GNT8, B4GALNT1, BAALC, BAG5, BAHCC1, BAIAP2L1, BASP1, BCKDHA, BCOR, BEX1, BEX2, BEX5, BLMH, BMPR1B, BRD1, BRI3BP, BRME1, BSN, BTBD3, BTG3, BUB3, C11orf52, C17orf58, C18orf32, C1orf210, C2orf15, C5orf24, C6orf136, C8orf76, CA8, CACFD1, CACNA1A, CADM1, CADM2, CADPS2, CALCA, CAMK2B, CAPN9, CBFA2T2, CBL, CBX5, CCDC107, CCDC14, CCDC183, CCDC28B, CCDC59, CCDC92, CCL15, CCND1, CCNE2, CD320, CD47, CDC25B, CDCA4, CDCA7, CDH1, CDH7, CDK16, CDKN2A, CDKN2C, CDS2, CELF4, CELSR3, CENPH, CEP112, CEP41, CEP72, CEP78, CEP97, CFHR3, CGA, CHD6, CHD7, CHEK1, CHGA, CHGB, CHN1, CHPF, CIC, CISD1, CKS2, CLDN11, CLGN, CLIP2, CLNK, CLOCK, CNKSR3, CNOT9, CNPY2, CNTN1, CNTNAP2, CNTNAP3B, COL22A1, CORO1C, COTL1, CPE, CPLANE1, CPLX2, CPN1, CPNE4, CPNE7, CRACDL, CRELD2, CRMP1, CRTC1, CRY1, CRYBA2, CSMD3, CSNK1E, CST3, CTBP1, CTHRC1, CTNNAL1, CTPS1, CTSF, CXADR, DAAM1, DAPK1, DBNDD2, DCAF17, DCPS, DDC, DDR1, DDRGK1, DDX11, DDX31, DEAF1, DEGS2, DGCR2, DGCR6, DHCR24, DHPS, DIPK1A, DISP1, DLGAP4, DLL1, DLL3, DLL4, DLX5, DLX6, DMKN, DNAH14, DNAJB11, DNAJC12, DNAL1, DOCK6, DOLK, DPH7, DPP7, DPY19L2, DPY19L4, DPYSL2, DPYSL3, DPYSL5, DRC3, DSP, DUSP1, DUSP6, DYNC1I1, DYNC2I2, DYNLT2B, E2F1, EBP, EFHC1, EFNA5, EFR3B, EGLN3, EI24, EIF4B, ELAPOR2, ELAVL3, ELF3, ELP1, EMC1, EMC10, EMC4, EMC7, ENC1, ENG, ENO2, ENPP2, EPAS1, EPB41L4B, EPCAM, EPHA4, EPHA7, ERG28, ERH, ERICH5, ERLIN1, ERP44, ESPL1, ETAA1, ETS2, ETV1, EXD2, EXOG, EXTL3, EZH2, F11R, F12, FAAH, FAAH2, FADS1, FAF1, FAM111B, FAM120C, FAM13A, FAM156A, FAM161A, FAM162A, FAM163A, FAM171B, FAM216A, FAM229B, FAM3B, FANCL, FASTKD1, FBXL15, FBXO32, FBXW7, FGF12, FGF14, FGFR1, FHL2, FIBCD1, FIGN, FKBP2, FKBP4, FKBP7, FNBP1L, FOS, FOSB, FRAS1, FSTL1, FXYD6, G6PC3, GALNT7, GANAB, GCHFR, GDAP1, GDF15, GGH, GID4, GINM1, GLB1L2, GLS2, GLYATL3, GNAO1, GNAQ, GNG4, GOLGA6L7, GOLGA7B, GPAA1, GPC6, GPKOW, GPR107, GPRIN1, GPRIN3, GPX2, GRAMD2A, GRB7, GRIK1, GRIPAP1, GRP, GSTM3, GSTP1, GTF2IRD2, GTSE1, GUCY1A2, GUCY1B1, GUSB, H1-2, H2AC6, H2AJ, H2AZ2, H2BC12, H4C9, HDAC2, HDAC6, HDGFL3, HEBP1, HELLS, HEPACAM2, HES6, HEXB, HEY2, HIVEP3, HMGB3, HMGCR, HMGN2, HMGN3, HNF4G, HNRNPA0, HNRNPUL1, HOOK2, HOPX, HOXA10, HOXA7, HOXA9, HOXB13, HOXB3, HOXB5, HOXB6, HOXB7, HOXC10, HOXD3, HOXD8, HPN, HS3ST1, HSD17B13, HSD17B14, HSF2, HSP90B1, HSPA2, HSPA4L, HSPA5, HSPB1, HTATSF1, HUWE1, HYI, HYLS1, HYOU1, ID2, IDO1, IFI27L1, IFI27L2, IFITM3, IFT52, IGFBP3, IGFBPL1, IL10RB, IL17C, ILDR1, INHBB, INPP4A, INSM1, INSR, INSRR, INTS8, IRAK1BP1, IRF2BPL, ISL1, ITGB3BP, ITPK1, ITPR3, JAG2, JAKMIP1, JAM3, JUP, KANTR, KCNB2, KCNC1, KCND3, KCNH5, KCNH6, KCNH7, KCNJ2, KCNJ3, KCNJ6, KCNK9, KCTD12, KHK, KIF19, KIF1A, KIF27, KIF3A, KIT, KLC1, KLHL31, KLK2, KLK3, KLK4, KPNA2, KRABD4, KRT7, KRTCAP2, KSR2, LAPTM4B, LCORL, LENG8, LFNG, LGALS1, LGALS3BP, LGMN, LGR5, LIMCH1, LMCD1, LMNB2, LMO3, LNX1, LPCAT1, LRATD1, LRP11, LRPAP1, LRRC20, LRRC34, LRRIQ4, LSAMP, LYSET, MACROH2A1, MACROH2A2, MAGED4, MAGED4B, MAGIX, MAGOH, MAL2, MANBAL, MAP2, MAP3K9, MAPK13, MAPK8, MARS2, MATCAP1, MBIP, MBTPS2, MC1R, MC4R, MCAT, MCCC1, MCF2L, MCM7, MCOLN3, MED14, MED22, MED6, MEGF8, MEIS1, MEST, MFSD12, MGAT4A, MGST1, MID1, MISP, MKI67, MLIP, MLLT11, MNS1, MON1B, MORF4L1, MPC1, MS4A8, MSH5, MSI2, MSMO1, MTSS1, MUC13, MUC5B, MUCL1, MUS81, MVB12A, MYCL, MYL6B, MYO19, MYO9A, MYRF, NAAA, NAV1, NAV2, NCAM1, NCAPD3, NCAPG2, NCKAP1, NCOA4, NDST4, NDUFAF6, NDUFB11, NECTIN1, NEFH, NEK9, NEURL1, NEURL1B, NFASC, NFE2, NFKBIL1, NHLRC2, NKAIN2, NKIRAS2, NKX2-1, NKX3-1, NLRP2, NME4, NMRK1, NOC4L, NOL4, NOVA1, NPDC1, NPM3, NPNT, NPTX1, NPTXR, NR0B2, NR1D2, NR2C1, NRCAM, NRM, NRSN2, NRXN1, NSD2, NSG2, NTHL1, NUAK2, NUCB2, NUDT14, NUP188, NUP43, NUPR1, NUSAP1, OCIAD2, OCLN, ODC1, ODF2, OGDHL, ONECUT2, OSBPL6, OTOP3, OTUD7B, OTULINL, OVOL2, P3H1, P3H4, PABIR2, PACC1, PACS2, PAGR1, PALLD, PAN2, PAWR, PAXX, PCBP3, PCCA, PCDH9, PCDHA12, PCDHB3, PCDHB4, PCGF3, PCLO, PCNA, PCNX1, PCSK1N, PCSK2, PDE4DIP, PDE6B, PDIA4, PDK3, PDZK1IP1, PEDS1, PEG10, PELI2, PEMT, PERP, PEX5L, PHACTR4, PHF19, PHF2, PHGR1, PHLDB1, PHTF1, PHYHIPL, PICK1, PIGT, PIGU, PIK3R3, PIR, PITX1, PKP4, PLA2G6, PLEKHA1, PLEKHG3, PLEKHG4B, PLIN3, PLK2, PLP2, PLS1, PLXNA1, PLXNB1, PLXNB2, PLXND1, PMEPA1, PNMA1, PNPLA7, PNPT1, POLA1, POMT2, PON2, PPDPF, PPIB, PPIC, PPP1R15A, PPP1R1B, PPP1R26, PPP1R9A, PPP5C, PQBP1, PRADC1, PRAF2, PRDX4, PRDX6, PRKRA, PROX1, PRPF40B, PRRC2B, PRUNE2, PRXL2C, PSD3, PSENEN, PSMB7, PSMC4, PSMD3, PTCHD4, PTGR2, PTK7, PTPN3, PTPRK, PTPRN, PTPRN2, PTPRT, PVR, PWWP3A, QNG1, QSOX1, R3HDM2, RAB28, RAB39A, RAB3B, RAB3D, RABL2B, RALGPS1, RAMP1, RAMP2, RANBP17, RASAL1, RASD1, RASSF10, RASSF6, RBBP7, RBBP8, RBFA, RBFOX2, RBP4, RCC1, RCE1, RCN2, RELL1, RET, REV1, REV3L, REXO2, RFC4, RFX2, RGL3, RGS1, RGS12, RGS17, RHBDD2, RHBDD3, RIBC2, RIC8B, RIMBP2, RIMS1, RIMS2, RIPPLY3, RNF144B, RNF183, RPRM, RPS26, RPS6KL1, RPTOR, RSAD1, RTEL1, RTKN2, RTL6, RTL8C, S100A13, S100PBP, S1PR2, SAAL1, SACK1E, SACK1F, SAPCD2, SBK1, SC5D, SCAMP5, SCAPER, SCARB2, SCG2, SCG3, SCGN, SCIN, SCN2A, SCN3A, SCN3B, SCNN1A, SCRIB, SCRN1, SDC4, SDF2L1, SDK2, SEC11C, SELENBP1, SELENOP, SELENOS, SEMA4C, SEMA5A, SEMA6A, SEPSECS, SERGEF, SERINC5, SESTD1, SETBP1, SEZ6L, SEZ6L2, SGCB, SGCE, SGPL1, SGSM1, SH3PXD2A, SHISA2, SHTN1, SIAE, SIGMAR1, SIM2, SIPA1L3, SIVA1, SLBP, SLC12A4, SLC18A1, SLC18B1, SLC25A32, SLC25A37, SLC27A4, SLC2A6, SLC2A8, SLC30A4, SLC35B1, SLC35D3, SLC36A4, SLC37A3, SLC38A11, SLC39A3, SLC39A9, SLC68A1, SLC7A2, SLC7A8, SLC9D1, SLCO3A1, SLIRP, SLIT2, SLITRK6, SMAD5, SMC1A, SMOC2, SMPD3, SMYD3, SNAP25, SNCAIP, SNRNP70, SNRPB, SNRPF, SOBP, SORT1, SOX2, SOX4, SPA17, SPATA6, SPCS3, SPDEF, SPDYE8, SPECC1L, SPIN1, SPINK2, SPINT1, SPINT2, SPPL2B, SPRED2, SPTBN1, SQLE, SREBF2, SRGAP1, SRRM4, SRRT, SRSF1, SSH1, ST14, ST18, ST8SIA5, STEAP1, STING1, STK3, STK36, STMN1, STMN3, STMP1, STRA6, STT3A, STX1A, STXBP1, STXBP4, STXBP5L, SULT2B1, SUMF2, SUSD6, SYP, SYT1, SYT11, SYT13, SYT4, TAAR1, TACC2, TBC1D13, TBL2, TBP, TBX3, TCERG1L, TCF12, TCF19, TCF20, TCTN1, TEAD1, TECR, TENM3, TENT5A, TENT5C, TFCP2L1, TFF3, TGFB2, THYN1, TIMELESS, TIMM17B, TIRAP, TJP2, TLCD5, TM2D3, TMED10, TMED8, TMED9, TMEM116, TMEM150C, TMEM175, TMEM176A, TMEM176B, TMEM178B, TMEM179, TMEM179B, TMEM198, TMEM237, TMEM260, TMEM38B, TMEM39B, TMEM45A, TMEM45B, TMEM59, TMEM63C, TMEM67, TMPO, TMUB1, TMX2, TNFRSF25, TNRC6C, TOB1, TOGARAM1, TOP2A, TOR1B, TP53I11, TP53I13, TP53I3, TRIM9, TRIP10, TRIP11, TRPM4, TRPM8, TSHZ2, TSPAN13, TSPAN15, TSPAN3, TSPAN7, TSPAN8, TTC21B, TTC31, TTC39C, TTC6, TTLL5, TUBA1A, TUBA1B, TUBB, TUBB2A, TUBB2B, TUBD1, TUBE1, TUSC3, TXNDC15, TYW5, UBOX5, UBR7, UGT8, UNC13B, UNC50, UNC79, UNC80, UNG, USP11, USP18, USP22, UVSSA, UXT, VARS1, VAV2, VIL1, VPS13A, VPS29, VWA5A, WDR17, WDR18, WDR35, WDR54, WDR76, WDR89, WLS, WSB2, XBP1, YJU2B, ZBTB44, ZC2HC1C, ZCCHC4, ZDBF2, ZDHHC12, ZFHX2, ZFHX4, ZMAT4, ZNF16, ZNF280B, ZNF280D, ZNF3, ZNF418, ZNF460, ZNF470, ZNF484, ZNF496, ZNF511, ZNF518A, ZNF599, ZNF618, ZNF682, ZNF692, ZNF747, ZNF793, ZNF81, ZNF839, ZNG1F, ZWINT
